Paper: PMC7058352
Source: Rummagene, which extracts columns of genes from supplementary tables. Genes are given as human symbols even where the study used another organism, and not in the table's order.

Column: ppat.1008355.s007.xlsx-Nuclear_protein-Protein_name
Caption: hundred thirty-one proteins of diverse predicted functions were highly N-glycosylated in all tested tissues (**S4 Table**)  Differentially expressed N-glycosylation sites for different processes.(XLSX)  Click here for additional data file
Genes (5): NCOA2, ANKLE1, SPOP, XAB2, VCP
